Paper: PMC4350178
Gene lists read by software from the paper's tables and supplementary files (Rummagene). Names were converted to human gene symbols, whatever the organism studied; row order is not kept.

Column: evv007.nxml--Protein
Caption: of tested proteins and is not correlated with the sequence conservation or coiled-coil content (**table 2**)  Model Partitioning in Coiled-Coil ProteinsSMC3MYH6DesminKIF5BSMC1MYH9SMC4SMC2KIF4ANdc80KIF7NUF2NuMA
Genes (10): SMC2 KIF7 KIF4A SMC4 NUF2 MYH6 MYH9 SMC1A KIF5B SMC3
